Paper: PMC12405853 (part 3 of 3)
Source: Rummagene, which extracts columns of genes from supplementary tables. Genes are given as human symbols even where the study used another organism, and not in the table's order.

Column: bcd-24-0327_supplementary_table_3_suppst3.xlsx-RUNX1C_rep1-Gene_Name
Genes (2019): A4GALT, ABCB4, ABCB9, ABCC1, ABCD2, ABCD3, ABHD12B, ABHD2, ABI1, ABI3, ABLIM1, ABLIM2, ABR, ABTB2, ABTB3, ACAA1, ACP3, ACSBG2, ACSL1, ACSL5, ACSL6, ACTB, ACTL7B, ACTR3C, ADAM30, ADAM8, ADAMTS10, ADAMTS14, ADAMTS15, ADAMTS17, ADAMTS8, ADAR, ADARB1, ADAT1, ADGRA2, ADGRF1, ADGRF3, ADGRF4, ADGRG1, ADGRG7, ADRA1D, ADRB1, ADTRP, AFF1, AFF3, AGAP6, AGL, AGPAT3, AGTPBP1, AIDA, AIPL1, AIRIM, AJAP1, AK4, AKAP13, AKAP8L, AKNA, AKT3, ALDH2, ALG11, ALG1L2, ALK, ALOX5, ALOX5AP, ALX4, AMBP, AMBRA1, AMPD2, AMPD3, AMZ1, ANK2, ANK3, ANKFN1, ANKFY1, ANKIB1, ANKLE2, ANKRD33B, ANKRD36B, ANKRD45, ANO1, ANO4, ANO5, ANTXR2, ANXA10, ANXA11, ANXA13, ANXA6, APBA2, API5, APOA1, APOBEC1, APOBR, APOL4, APTX, ARAP2, ARF3, ARFGAP2, ARHGAP1, ARHGAP12, ARHGAP18, ARHGAP22, ARHGAP27, ARHGAP45, ARHGAP9, ARHGEF10, ARHGEF10L, ARHGEF18, ARHGEF2, ARHGEF3, ARHGEF37, ARID3B, ARID5A, ARIH2, ARL4C, ARMC2, ARMCX4, ARNT, ARSB, ARSG, ASAP1, ASAP2, ASCC3, ASCL4, ASGR2, ASNS, ASPRV1, ASXL1, ATAD2B, ATF7IP, ATG13, ATG9A, ATOH8, ATP12A, ATP1A4, ATP2A1, ATP2A2, ATP2B1, ATP6V1C1, ATP8B4, ATXN1, AURKAIP1, AVPI1, AXDND1, AXIN1, AZIN2, B3GAT1, B3GNT2, B4GALT6, B4GALT7, BAGE4, BAIAP2, BAK1, BARHL1, BATF3, BAZ1B, BBS10, BBS2, BCAN, BCAR1, BCAS3, BCL11A, BCL11B, BCL2, BCL2L10, BCL2L11, BCL2L14, BCL3, BCL6, BCOR, BDNF, BFSP1, BHLHA15, BHLHA9, BHLHE23, BLVRB, BMAL1, BMERB1, BMF, BMP5, BNIP3L, BPI, BRCA2, BRD1, BRD2, BRD9, BRF2, BRI3BP, BRPF3, BTBD7, BTF3L4, BTN2A2, BTRC, BZW1, C10orf105, C10orf71, C11orf91, C14orf180, C16orf82, C17orf67, C19orf33, C1orf105, C1orf21, C1orf53, C2orf42, C3, C5AR1, C6orf62, CABLES1, CABP7, CACNA1D, CACNA1E, CACNA2D3, CACNB4, CACYBP, CALD1, CALHM3, CAMK1, CAMKV, CAMSAP1, CAMSAP2, CAND1, CAPN13, CARS2, CAT, CBFA2T3, CBFB, CCDC112, CCDC152, CCDC170, CCDC172, CCDC57, CCDC60, CCDC71, CCDC71L, CCDC82, CCDC97, CCIN, CCL16, CCL17, CCL2, CCL23, CCL3, CCL3L3, CCN2, CCN4, CCND2, CCND3, CCNI, CCNJL, CCPG1, CCR1, CCR2, CCR6, CCSER2, CCT2, CCT5, CCT8, CCZ1B, CD164, CD1A, CD1C, CD200, CD28, CD2BP2, CD300A, CD300LF, CD34, CD47, CD48, CD5L, CD68, CD70, CD72, CD82, CD83, CD86, CDA, CDC42EP3, CDC42EP4, CDC42EP5, CDCP1, CDH1, CDH23, CDIN1, CDK19, CDK5RAP2, CDK5RAP3, CDKAL1, CDKN1B, CDR2, CDS2, CDY2B, CEACAM1, CEBPA, CEBPG, CEL, CENPO, CENPS-CORT, CEP170, CEP192, CEP290, CEP63, CEP68, CEP83, CERCAM, CFAP46, CFAP61, CFH, CFP, CGGBP1, CHD6, CHD7, CHI3L1, CHKA, CHODL, CHP2, CHRAC1, CHRNA1, CHRNB3, CHST1, CHST12, CHST13, CHST15, CHST2, CHSY1, CIITA, CIROZ, CLCN7, CLDN12, CLDN3, CLDND2, CLEC16A, CLEC3B, CLIC5, CLNK, CLPTM1L, CMA1, CMSS1, CMTM8, CNIH3, CNKSR3, COA7, COL11A1, COL13A1, COL16A1, COL22A1, COL23A1, COL26A1, COL2A1, COL6A3, COL8A1, COLEC12, COLGALT2, COMMD8, COPS4, COQ2, COQ7, CORO1C, COX4I2, COX7A2L, COX8C, CPAMD8, CPAP, CPLANE2, CPM, CPNE2, CPNE5, CPPED1, CPQ, CPZ, CRABP1, CRACR2A, CRADD, CRB2, CREB3L2, CREB5, CREBZF, CRHBP, CRIP3, CRLF2, CRTAM, CRTC3, CRY1, CRYBA1, CRYBB3, CRYBG1, CRYL1, CSF1, CSGALNACT1, CSK, CSMD3, CSNK2A3, CSNK2B, CSPG4, CSRP1, CTDNEP1, CTIF, CTNNA2, CTNNB1, CTNNBIP1, CTNND2, CTSL, CTSZ, CTTN, CUEDC1, CUL2, CUL4A, CUX1, CWH43, CX3CR1, CXCR4, CXCR5, CXXC5, CYB561A3, CYB5B, CYB5D1, CYBB, CYBC1, CYP17A1, CYP51A1, CYRIA, CYSLTR2, CYTH3, CYTIP, DAB1, DAP, DARS1, DCAKD, DCLRE1C, DCP1B, DCPS, DCSTAMP, DCUN1D2, DDA1, DDI1, DDX18, DDX27, DEDD, DEFB115, DEFB128, DEK, DELE1, DENND1A, DENND4A, DENND6A, DEPTOR, DESI2, DHFR, DHRS12, DHRS4L2, DHX57, DIPK2A, DLX2, DMBX1, DMRT1, DMXL1, DNAAF11, DNAH17, DNAJB12, DNAJB6, DNM1L, DNPEP, DOCK1, DOK2, DPEP2, DPF1, DPH3, DPP6, DPYSL2, DRC10, DRD1, DTX1, DTYMK, DUSP10, DUSP16, DUSP22, DUSP5, DUX4, DYNC1H1, DYNC1I1, DYNC1LI2, DYRK1B, E2F3, EBF2, EBLN1, ECE1, ECHDC2, ECPAS, EDIL3, EDN1, EDN2, EEA1, EED, EEF1A1, EEIG2, EFCAB12, EFCAB13, EFHB, EFNA5, EFNB2, EGFLAM, EGR2, EGR3, EHF, EIF2S2, EIF4E, ELF1, ELF3, ELK3, ELK4, ELL2, ELMO1, ELMO2, EMB, EMC10, EMC2, EMC3, ENAH, ENDOU, ENPP2, EOMES, EP400, EPAS1, EPC2, EPHA6, EPM2A, EPS8L3, EQTN, ERBIN, ERCC1, ERCC4, ERMAP, ERO1A, ESF1, ESPNL, ETF1, ETS1, EVA1A, EVL, EVPLL, EXOC2, EXOC3L2, EXT1, EXT2, F11R, F9, FAM107B, FAM117B, FAM120B, FAM133B, FAM135A, FAM167A, FAM174C, FAM177B, FAM219A, FAM241A, FAM3C, FAM53A, FAM78A, FAM81A, FAM86B2, FAM9C, FANCE, FANK1, FASN, FBLN1, FBRSL1, FBXL4, FBXL6, FBXO15, FBXO25, FBXO32, FBXO33, FBXO47, FCER1G, FCER2, FCGR1A, FCGR2A, FCHSD2, FCN1, FCRL1, FCRL3, FCRL4, FCRL5, FCRLB, FDFT1, FDX1, FERD3L, FEZ1, FFAR4, FGD2, FGD4, FGF1, FGF17, FGF3, FGF7, FGFR2, FGL1, FGR, FHDC1, FIBCD1, FILIP1L, FKBP5, FLNA, FLRT1, FMNL2, FMNL3, FNDC3B, FNIP2, FOSL2, FOXD4L4, FOXF1, FOXN2, FOXP2, FOXS1, FPR3, FRG2, FRG2B, FRMD1, FRMD4A, FRMD4B, FRMD5, FSD1L, FST, FURIN, FUS, FXR1, FXYD2, FYCO1, FYN, FZD5, GAB2, GABBR2, GABRA5, GADD45B, GALM, GALNT9, GARIN4, GAS2L1, GAS7, GATA3, GATA6, GATAD2B, GATB, GBE1, GCNT2, GCSAML, GDF6, GFPT1, GFPT2, GGNBP2, GHITM, GLB1L3, GLIPR1, GLO1, GLRX, GLUL, GMEB2, GMPR, GNA12, GNA15, GNAI2, GNAQ, GNAS, GNG2, GNPDA1, GNS, GOLGA7, GOLGA8A, GOLGA8B, GOLM1, GOLPH3, GOT2, GP1BA, GPAM, GPAT2, GPAT3, GPER1, GPHRA, GPHRB, GPR132, GPR141, GPR157, GPR171, GPR18, GPR26, GPR68, GPR88, GPSM3, GPT2, GRAMD1B, GRAMD2B, GRAMD4, GRAP2, GRB7, GRHL3, GRID1, GRIP2, GRK1, GRN, GSE1, GSK3B, GSR, GSTP1, GTF2F1, GTF2IRD1, GTF2IRD2B, GUCA2A, GUCY2D, GYG2, GYPC, H1-1, H3Y1, H6PD, HAAO, HAPLN4, HAPSTR1, HAS2, HAT1, HBEGF, HCRT, HCRTR2, HDAC10, HDAC5, HDDC2, HDGFL2, HDX, HELZ2, HES1, HEXB, HHEX, HHIPL2, HK2, HK3, HLA-E, HMG20A, HPF1, HRH2, HS3ST2, HS6ST2, HSD17B7, HSH2D, HSPA4L, HSPA9, HSPG2, HTR1F, HTR7, HUWE1, HVCN1, HYLS1, ICA1, ICAM4, ICOS, IDH1, IFITM5, IFNA5, IFNGR1, IFNGR2, IFNLR1, IFT57, IGF1, IGFBP7, IHH, IKZF1, IL10RA, IL12RB1, IL17F, IL17RA, IL19, IL1A, IL1R1, IL1RN, IL20RA, IL21R, IL22RA2, IL2RA, IL3, IL4I1, IL6R, IL7R, ILDR1, ING2, INO80D, INPP5A, INPP5B, INPP5F, INSYN2B, IP6K3, IQSEC1, IRAG1, IRF1, IRF2BP1, IRF4, IRS2, IRX5, ISCA2, ISCU, ISYNA1, ITGA5, ITGA6, ITGB3, ITGB6, ITGB7, ITM2A, ITPKA, ITPRIP, ITPRIPL1, ITSN1, IVD, IWS1, JAK1, JAK2, JARID2, JMJD1C, JPH2, KANK1, KAZN, KBTBD7, KCMF1, KCNA2, KCNAB2, KCNE4, KCNG2, KCNH5, KCNH7, KCNJ1, KCNMB4, KCNQ1, KCNQ3, KCNS2, KCNU1, KCNV2, KCTD12, KCTD4, KCTD7, KDM2B, KDM4C, KDM6A, KDM6B, KDM8, KEAP1, KIAA0825, KIAA0930, KIAA1586, KIF13A, KIF20A, KIF25, KIT, KLC3, KLF13, KLF2, KLF4, KLF5, KLF6, KLF9, KLHL12, KLHL24, KLHL29, KLHL38, KLHL5, KLRD1, KLRK1, KMO, KMT2A, KRABD4, KREMEN1, KREMEN2, KRI1, KRR1, KRTAP12-3, KRTAP4-9, KSR1, KYAT3, LACC1, LACTB, LAMA1, LAMA3, LAMC3, LAP3, LAPTM5, LARP4B, LASP1, LAT2, LAYN, LBHD2, LCA5, LCP1, LCP2, LDLR, LDLRAD2, LDLRAP1, LENEP, LENG8, LFNG, LGALS1, LGALS7, LHFPL2, LHX2, LHX3, LILRB1, LIMD1, LIMS1, LIX1L, LLPH, LMBR1, LMBRD1, LMNA, LMO1, LMO2, LMTK2, LNPEP, LOC102723451, LPAR1, LPIN1, LPO, LRCH4, LRFN5, LRIG1, LRIG3, LRMDA, LRP12, LRRC17, LRRC20, LRRC32, LRRC49, LRRC4C, LRRC8B, LRRCC1, LRRK1, LRRN1, LSM10, LSM14A, LSM6, LSMEM1, LTA, LY6H, LY6L, LY86, LY9, LYL1, LYN, LYST, MACROH2A2, MAD1L1, MAFF, MAFG, MAG, MAGEF1, MAGIX, MAN1A1, MAP1B, MAP1LC3B2, MAP1S, MAP3K20, MAP3K7CL, MAP6D1, MAPK1, MAPK6, MAPK7, MARCKSL1, MARCO, MARK3, MAST4, MAT2B, MATK, MB, MBP, MCC, MCEMP1, MCF2L2, MCFD2, MCM3, MCOLN2, MCTP1, MCTP2, MDFIC2, MEAF6, MECOM, MEF2B, MEF2D, MEGF10, MEOX1, MEP1A, METRNL, METTL22, METTL9, MEX3D, MFSD2A, MGAT2, MGAT4B, MGMT, MGP, MICAL3, MICU1, MICU2, MIF4GD, MINAR1, MIS18A, MIS18BP1, MKI67, MLPH, MLXIP, MMD, MMEL1, MMP17, MMP7, MMP9, MNAT1, MNT, MOGAT1, MORN3, MPC1, MPEG1, MPG, MPHOSPH10, MPND, MPP7, MPRIP, MRLN, MRO, MRPL36, MRPL48, MRPS15, MRPS18A, MRPS24, MRPS26, MS4A14, MS4A18, MS4A4A, MS4A6A, MSH6, MSL2, MSN, MT1F, MTERF2, MTHFD2, MTIF3, MTMR10, MTMR12, MTMR9, MTRES1, MTSS1, MTSS2, MTUS1, MUC19, MUCL1, MVB12A, MXD3, MXI1, MYADM, MYCBP2, MYEOV, MYH14, MYH9, MYL10, MYL6B, MYLIP, MYO5A, MYO7A, N4BP1, N4BP2, NAA25, NACA, NACC2, NADK, NAGA, NAGK, NAMPT, NAP1L1, NAPA, NAPG, NARS2, NBEA, NBPF11, NBPF6, NCAPG2, NCF1, NCF2, NCK2, NCKAP1, NCOA2, NCOA7, NCOR2, NCR3LG1, NDFIP2, NDRG1, NDRG2, NDST3, NDUFC1, NDUFS6, NEDD1, NEDD4, NEDD4L, NEDD9, NEFL, NEGR1, NEK10, NEK6, NEK7, NELFA, NELL1, NEU4, NEURL2, NF1, NFE2, NFE2L1, NFE2L2, NFIA, NFKB2, NFKBIL1, NGLY1, NHLH2, NHSL1, NINJ2, NKIRAS1, NKX2-2, NKX2-3, NLGN4Y, NLN, NLRC3, NLRP3, NMBR, NME9, NOC4L, NOD1, NOL4L, NOS3, NOTCH2, NOVA1, NOXRED1, NPAP1, NPBWR1, NPR3, NPS, NPTX2, NPY, NPY4R, NR1H2, NR3C1, NR5A2, NRDE2, NREP, NRIP1, NRP1, NRXN2, NT5DC3, NTAN1, NTM, NTPCR, NTRK1, NTRK2, NUCB2, NUDCD1, NUDT4B, NUDT7, NUGGC, NUP153, NUP210, NUS1, NXN, NXNL2, OAF, OAT, ODF1, OGFOD2, OGG1, OLFM1, OLFM2, OLFML2B, OLFML3, OLIG1, OOSP4B, OPCML, OPRK1, OR10A7, OR11G2, OR14J1, OR2J2, OR2T1, OR4F21, OR4N4, OR52K2, OR56A1, OR56B1, OR5AN1, OR6J1, OSBP2, OSBPL11, OSBPL5, OSM, OSR1, OSTN, OTUD5, OTULIN, OTULINL, OXER1, OXSM, P2RX1, P2RX7, P2RY10, P2RY11, P2RY14, P4HTM, PACC1, PACRG, PACSIN2, PAG1, PALLD, PALM2AKAP2, PARD3B, PARN, PARP8, PARVG, PBRM1, PBX1, PCBD2, PCBP3, PCDH7, PCDHGC5, PCGF3, PCM1, PCNX2, PCOLCE, PCYOX1L, PDCD1, PDCD5, PDE4A, PDE4B, PDE8B, PDGFC, PDGFD, PDLIM1, PDLIM2, PDP1, PDS5B, PDXK, PDZD8, PEDS1-UBE2V1, PEG10, PELI3, PEX14, PEX7, PGBD2, PGBD5, PHACTR2, PHACTR3, PHAF1, PHB1, PHETA1, PHLDA1, PHLDA3, PI15, PICALM, PIGR, PIK3AP1, PIK3R1, PIK3R5, PIK3R6, PILRA, PIM1, PIP4P2, PITPNA, PITPNM3, PJA2, PKDCC, PKIG, PKP4, PLA1A, PLA2G2F, PLA2G4A, PLA2G5, PLAT, PLAUR, PLD3, PLEC, PLEKHA1, PLEKHA2, PLEKHA6, PLEKHG1, PLEKHG3, PLEKHG4B, PLEKHG7, PLEKHO2, PLLP, PLOD3, PLPP5, PLSCR1, PLXDC2, PLXNA1, PLXNC1, PMAIP1, PMCH, PMF1, PMFBP1, PMM1, PNMA8B, PNOC, PNP, PNPLA3, PNPLA7, POC1A, POLR1A, POLR1B, POLR3GL, POMP, POT1, POTEA, PPCDC, PPM1M, PPP1CC, PPP1R12B, PPP1R14C, PPP1R15B, PPP1R27, PPP1R9B, PPP2R2D, PPP3R2, PPP4C, PPP6R2, PPP6R3, PPTC7, PRCP, PRDM1, PRDM11, PRDM2, PRDM8, PREP, PREPL, PREX1, PREX2, PRF1, PRKAG1, PRKAR1A, PRKCD, PRKCI, PRKCQ, PRKD2, PRKDC, PRLHR, PRLR, PRMT2IP, PRMT7, PRNP, PROS1, PROZ, PRR32, PRR5-ARHGAP8, PRRC1, PRRC2A, PRRC2B, PRRG1, PRRT1B, PRSS22, PRSS38, PSAT1, PSCA, PSD3, PSMA2, PSMB1, PSTPIP1, PTCHD4, PTEN, PTGER2, PTGER4, PTGES, PTGIS, PTH1R, PTK2, PTK2B, PTMA, PTPN1, PTPN12, PTPN13, PTPN18, PTPN2, PTPN3, PTPN6, PTPRC, PTPRN2, PTPRS, PUM1, PXDNL, QPCTL, QSER1, QTMAN, RAB1A, RAB27A, RAB27B, RAB31, RAB35, RAB3D, RAB3GAP1, RAB5IF, RAB7A, RAB7B, RAC1, RAD18, RAG2, RALB, RALGDS, RALGPS1, RALY, RAP1GAP2, RAP2A, RAPGEF1, RAPH1, RARA, RARB, RARG, RARS2, RASA2, RASA3, RASGEF1C, RASGRF1, RASGRP2, RASSF2, RASSF5, RASSF6, RB1CC1, RBM24, RBM43, RBM46, RBM47, RBM6, RBMS1, RBPJ, RBSN, RCVRN, REEP1, REEP3, REEP6, RELT, REPS1, RERE, RESP18, RFC2, RFESD, RFLNB, RFT1, RFX3, RFX8, RGL1, RGL4, RGS1, RGS12, RGS18, RGS3, RGSL1, RHOU, RIBC2, RILPL2, RIMBP2, RIMS2, RIN1, RIN2, RIN3, RIPOR2, RMC1, RMDN3, RMI2, RNASE1, RNASE2, RNASE3, RNF103, RNF103-CHMP3, RNF111, RNF126, RNF139, RNF168, RNF19B, RNF216, RNF44, RNFT1, RNLS, RNPEPL1, ROPN1L, RORA, RORC, RPEL1, RPL10, RPL36AL, RPL41, RPL7L1, RPLP1, RPN1, RPS6KA1, RPS6KA2, RPS6KC1, RPS9, RPTOR, RRAD, RREB1, RRP9, RSL24D1, RSPH1, RSPO2, RSPO3, RSU1, RTN4, RUFY4, RUMY1, RUMY2, RUMY3, RUNX1, RUNX2, RUNX3, RXFP1, RXFP2, RXRA, RXRG, RYR1, S100A10, S100A6, S1PR1, S1PR3, SAC3D1, SACK1D, SALL2, SALL3, SAMD7, SAMHD1, SAR1A, SARDH, SASH1, SATB1, SAXO6, SAYSD1, SBNO2, SC5D, SCAF4, SCAND3, SCARB1, SCARF2, SCD, SCGB1C1, SCHIP1, SCML4, SCN5A, SCN7A, SCUBE3, SDC1, SDC2, SDCCAG8, SDE2, SDHAF1, SDHB, SDS, SELPLG, SEPHS2, SEPSECS, SERF2, SERPINB11, SERPINE1, SESN3, SET, SETBP1, SFMBT2, SFR1, SFRP2, SFT2D3, SFTPB, SFXN5, SGSH, SH2B1, SH2B2, SH3BGRL2, SH3BP1, SH3BP2, SH3BP5, SH3BP5L, SH3GL1, SH3GL2, SH3PXD2B, SHANK2, SHC4, SHISA2, SHLD1, SHOX2, SHROOM2, SIAH3, SIGLEC7, SIGLEC9, SIK1, SIKE1, SIM1, SIPA1L2, SIRPB1, SKA1, SKA2, SKIDA1, SLA, SLC12A3, SLC12A8, SLC13A5, SLC14A1, SLC15A1, SLC15A4, SLC16A14, SLC16A2, SLC16A5, SLC17A5, SLC17A7, SLC1A4, SLC22A23, SLC25A24, SLC25A37, SLC25A51, SLC25A52, SLC27A3, SLC2A1, SLC2A4RG, SLC30A7, SLC31A1, SLC32A1, SLC33A2, SLC35A5, SLC35D3, SLC35D4, SLC35F1, SLC35H1, SLC36A3, SLC38A1, SLC39A11, SLC40A1, SLC45A4, SLC46A2, SLC47A1, SLC4A2, SLC4A4, SLC50A1, SLC51A, SLC66A2, SLC6A11, SLC6A13, SLC7A10, SLC7A6OS, SLC9A8, SLCO4A1, SLCO4C1, SLIT1, SLIT2, SLITRK1, SMAD3, SMARCA2, SMCO4, SMG5, SMG6, SMIM10, SMIM12, SMIM29, SMIM3, SMOX, SMPD2, SMPD3, SMPDL3B, SMURF2, SMYD3, SNAI1, SNAI3, SNAP47, SNAPC3, SNRNP48, SNRPA, SNRPC, SNRPN, SNTB1, SNTB2, SNX10, SNX16, SNX17, SNX18, SNX20, SNX30, SNX9, SOCS2, SOCS3, SOD3, SORBS1, SORL1, SOWAHC, SP1, SPAG1, SPAG4, SPAG9, SPATA31C2, SPATA4, SPATA45, SPATA6L, SPATA9, SPATC1, SPIN1, SPMIP3, SPNS2, SPNS3, SPRING1, SPRY2, SPRY3, SPRY4, SPTSSB, SRC, SREBF1, SRGN, SRM, SRP54, SRSF5, SSH1, SSPN, SSR1, SSTR4, ST3GAL1, ST3GAL6, ST6GALNAC6, ST8SIA6, STAB1, STARD13, STARD8, STARD9, STAT6, STC2, STING1, STK10, STK11IP, STK24, STK39, STMND1, STOX2, STPG4, STT3B, STXBP5L, STYK1, SUB1, SUN2, SUPT3H, SVIL, SYNCRIP, SYNE2, SYNJ2, SYNPO2L, SYPL1, SYT15, SYT2, SYT6, SYTL5, TAC4, TACC1, TACC2, TAF13, TAF1B, TAGAP, TANGO6, TARP, TAS2R38, TASOR, TASP1, TBATA, TBC1D10A, TBC1D14, TBC1D16, TBC1D23, TBC1D4, TBC1D5, TBC1D7, TBC1D8, TBCE, TBX4, TCF3, TCF7, TCF7L2, TCIRG1, TDRD12, TDRD15, TEAD3, TESC, TET2, TEX2, TEX264, TEX52, TFAM, TFAP2A, TFCP2L1, TFRC, TG, TGFA, TGFBR3, TGM2, TGM3, THADA, THAP1, THBS2, THEMIS2, THUMPD3, TIAL1, TIMD4, TIPE2, TIPE3, TK2, TLCD4, TLE2, TLE3, TLE4, TLE6, TLN1, TLR10, TLR2, TLR5, TM4SF20, TMBIM4, TMC5, TMCC1, TMCC2, TMCC3, TMEM100, TMEM102, TMEM108, TMEM120B, TMEM130, TMEM131, TMEM132B, TMEM14A, TMEM170B, TMEM18, TMEM229B, TMEM242, TMEM255B, TMEM263, TMEM272, TMEM42, TMEM45A, TMEM74, TMIGD1, TMPRSS13, TMPRSS9, TMSB10, TMX3, TNC, TNFAIP8, TNFRSF10D, TNFRSF21, TNFSF11, TNFSF18, TNFSF8, TNRC6C, TNS3, TNXB, TOM1, TOP3A, TOP3B, TOPAZ1, TP53RK, TPD52L2, TPM1, TPP1, TPPP3, TPR, TPRKB, TPST2, TRAF3IP2, TRAF3IP3, TRAF4, TRAFD1, TRAK1, TRAP1, TREH, TRERF1, TRIM26, TRIM42, TRIM44, TRIM8, TRMT10A, TRPM8, TRPS1, TRPT1, TSBP1, TSC22D3, TSGA10IP, TSHZ2, TSPAN14, TSPAN16, TSPAN33, TSPAN9, TTC28, TTC34, TTC39C, TTC7A, TTK, TTLL11, TUBA1A, TUBA8, TUBB2A, TUBB2B, TUBB8, TUBGCP3, TULP4, TUT7, TXNDC12, TYK2, TYROBP, TYW5, UBAC1, UBE2E1, UBE2J1, UBE2R2, UBL3, UBN2, UBR7, UCK2, UCN3, UCP3, UFL1, UGCG, ULK4, UNC13A, UNC50, UNC5D, UNK, UNKL, UPB1, UPK3A, UQCC2, URAD, USF1, USP31, USP32, USP48, USP9X, UTP11, VAPA, VASP, VAV1, VAV3, VCL, VGLL4, VIM, VIPR1, VLDLR, VPS25, VSIR, WASHC2A, WBP1L, WDFY4, WDR1, WDR11, WDR20, WDR25, WDR45B, WDR55, WDR7, WHRN, WIPF1, WNK2, WNT11, WNT7B, WTAP, XAF1, XIRP1, XKR3, XKR9, XRRA1, XYLT1, YBEY, YES1, YIPF5, YPEL5, YTHDF3, YWHAQ, YWHAZ, ZBTB10, ZBTB16, ZBTB7A, ZC3HAV1, ZDHHC14, ZFHX4, ZFR2, ZFYVE28, ZFYVE9, ZGLP1, ZHX2, ZNF146, ZNF175, ZNF181, ZNF202, ZNF280B, ZNF292, ZNF318, ZNF320, ZNF333, ZNF395, ZNF397, ZNF429, ZNF44, ZNF440, ZNF443, ZNF446, ZNF493, ZNF507, ZNF543, ZNF557, ZNF561, ZNF585A, ZNF595, ZNF596, ZNF608, ZNF627, ZNF648, ZNF670, ZNF683, ZNF69, ZNF706, ZNF750, ZNF780A, ZNF791, ZNF81, ZNF821, ZNRF2, ZNRF4, ZSCAN20, ZSCAN4, ZSCAN5A, ZYG11B

Column: bcd-24-0327_supplementary_table_4_suppst4.xlsx-RNA-seq_DEG-external_gene_name
Genes (1435): ABHD16A, ABHD17A, ABHD17B, ACAD10, ACAP1, ACLY, ACOT2, ACSL1, ACSL3, ACTB, ACTR3, ACTR6, ACY1, ADAM10, ADAM9, ADAMTS1, ADD3, ADGRE5, ADGRL3, ADI1, ADIPOR1, ADM2, ADSS2, AGRN, AHCYL1, AIDA, AK2, AKAP8, AKR1A1, AKR1B1, AKR7A2, AKT1, AKTIP, ALDH3A2, ALDH9A1, ALDOA, ALDOC, ALG3, ALG5, ALG8, ALKBH7, ALYREF, ANAPC13, ANAPC16, ANAPC7, ANKLE2, ANKMY1, ANKRD10, ANP32A, ANP32B, ANXA1, ANXA2R, ANXA7, ANXA8, AP1B1, AP2A2, AP5Z1, APBA2, APEH, APH1A, APLP2, APMAP, APOBEC3B, APOBEC3G, APOL6, ARF6, ARFRP1, ARHGAP1, ARHGAP30, ARHGDIA, ARHGEF18, ARHGEF6, ARID4B, ARIH2, ARK2N, ARL2, ARL4C, ARL6IP1, ARL8B, ARMC1, ARMH3, ARPC2, ARPC3, ASAP2, ASCC1, ASNS, ATAD3B, ATF1, ATG13, ATG4B, ATP11A, ATP1B3, ATP5F1A, ATP5IF1, ATP5MG, ATP5PD, ATP6V1A, ATP6V1B2, ATP6V1G1, ATP8B3, ATP8B4, ATXN10, ATXN7L3B, AVEN, AZU1, B4GALT6, BAG1, BAG2, BAG4, BAHCC1, BANK1, BAZ1B, BCAP31, BCAS2, BCL11A, BCL2, BCL2L12, BCL7C, BCLAF1, BCOR, BHLHE40, BIN2, BIN3, BLNK, BLTP1, BMI1, BPI, BPNT2, BRD4, BRWD3, BST2, BTG1, BTG2, BUD31, BZW1, BZW2, C11orf71, C12orf57, C12orf76, C19orf38, C1QBP, C7orf25, CA2, CACYBP, CALM1, CALM2, CAP1, CAPN15, CAPRIN1, CARD16, CARS1, CARS2, CASP1, CASP2, CASP3, CASP4, CAST, CASZ1, CBR3, CBX1, CBX6, CC2D1A, CCAR2, CCDC117, CCDC12, CCDC146, CCDC28B, CCDC32, CCDC34, CCDC50, CCDC57, CCDC59, CCN2, CCNA2, CCND2, CCNE2, CCNG2, CCNL1, CCNL2, CCPG1, CCR2, CCT2, CCT4, CCT6A, CCT7, CCZ1, CCZ1B, CD109, CD209, CD2BP2, CD37, CD38, CD44, CD52, CD53, CD81, CD9, CD99, CDC23, CDC34, CDC42, CDC42EP1, CDC42EP3, CDC45, CDC50A, CDC73, CDCA5, CDCA7, CDIP1, CDK16, CDK2, CDK20, CDK2AP1, CDK5RAP3, CDK6, CDKN1A, CDKN1B, CDKN2C, CEBPB, CEBPD, CEBPG, CEBPZ, CELF1, CENPH, CENPK, CENPQ, CENPU, CEP20, CES1, CFAP20, CFAP36, CFAP97, CHD1, CHD1L, CHP1, CHPT1, CHST11, CHST13, CHTF8, CIB1, CISD2, CISD3, CKAP2, CKAP4, CKAP5, CLEC10A, CLK3, CLN5, CLPP, CLSTN1, CLTA, CMPK2, CMSS1, CMTM6, CNN2, COMMD6, COPB1, COPG1, COPS6, COPS7B, COPS9, COX20, COX6A1, COX7A2, COX8A, CPSF3, CPXM1, CRADD, CREG1, CREM, CRIP1, CRTC1, CSE1L, CSGALNACT2, CSK, CSNK2B, CTNNAL1, CTSC, CUL3, CUL7, CUX2, CXCL10, CXCL11, CXCR4, CYB561A3, CYB5R3, CYFIP1, CYP2W1, D2HGDH, DAPK3, DAPP1, DARS1, DARS2, DBNDD2, DCAF11, DCAF12, DCK, DCTN2, DCTPP1, DCUN1D2, DDB2, DDOST, DDX1, DDX17, DDX18, DDX21, DDX51, DEAF1, DELE1, DENND6B, DENR, DEPDC1B, DERPC, DGKZ, DGLUCY, DHCR24, DHCR7, DHFR, DHODH, DHRS3, DHX36, DHX40, DIAPH1, DIMT1, DLG1, DMAC2, DNAJA3, DNAJB6, DNAJB9, DNAJC2, DNAJC9, DNASE2, DNMT1, DNPH1, DOCK5, DOCK8, DPM1, DPP7, DSC2, DSN1, DTX4, DUS1L, DUS3L, DUSP11, DUSP3, DUT, DVL1, DVL2, DYNC1H1, DYNC1I2, DYRK1A, DZANK1, EARS2, ECH1, ECHS1, EDEM1, EDIL3, EEF1A1, EEF1B2, EEF2K, EEF2KMT, EGLN1, EHBP1, EHBP1L1, EIF3G, EIF3H, EIF3L, EIF4A1, EIF4A3, EIF4B, EIF4ENIF1, EIF4G2, ELAC2, ELMO1, ELOVL5, ELP2, EMB, EMC3, EMC7, EMILIN2, EMP3, ENDOG, ENTPD4, EPB41L2, EPHX1, EPN1, EPRS1, ERAP2, ERCC1, ERCC2, ERCC5, ERGIC1, ERLIN1, ESD, ESF1, ESS2, ETNK1, ETV5, EVI2B, EXOSC8, EYA3, EZR, FABP5, FAF1, FAM117A, FAM156B, FAM168B, FAM20C, FAM3C, FAM53C, FAN1, FANCA, FBRSL1, FBXL15, FBXL3, FBXO5, FCER1G, FCGR1A, FCRLA, FDX2, FECH, FERMT3, FGL2, FHIP2B, FHL1, FKBP1A, FKBP8, FLT3, FLYWCH2, FNDC3B, FOSL2, FOXD1, FOXK1, FPGS, FRG1, FTH1, FUCA1, FUOM, FUS, FUT7, FYB1, FZD3, FZD6, GABARAPL2, GAK, GALNT2, GAPVD1, GART, GAS6, GATA2, GATAD2A, GATAD2B, GATD1, GATD3, GDI1, GDI2, GDPGP1, GEM, GFI1, GFUS, GGCT, GGH, GHITM, GIMAP2, GLI4, GMCL1, GMFG, GMNN, GMPPB, GMPR2, GNAS, GNG10, GNG5, GOLGA7, GOLGA8A, GOLGA8B, GOLGA8H, GOLPH3, GPBP1, GPR18, GPR183, GPR35, GPR84, GPRC5C, GPS2, GPSM3, GPX7, GRAMD1A, GRAMD4, GRAP, GRHPR, GRK2, GSN, GSPT1, GSTK1, GSTP1, GTF2H2, GTF2H3, GTF2I, GTF3A, GTF3C6, GYPC, H1-0, H1-4, H1-5, H2AC12, H2AC14, H2AC6, H2BC5, H3C12, H3C13, H4C9, HACL1, HADHA, HAUS1, HAUS4, HBEGF, HCFC1, HCFC1R1, HCLS1, HCN2, HDAC5, HDAC9, HDHD2, HEBP2, HECTD4, HELLS, HERC5, HGH1, HHEX, HIC1, HILPDA, HIPK3, HLA-DMA, HLTF, HLX, HMGA1, HMGB1, HMGCR, HMGCS1, HMMR, HMOX2, HMX2, HNRNPC, HNRNPF, HNRNPH1, HNRNPL, HNRNPU, HNRNPUL1, HOXA11, HOXA9, HPF1, HRH2, HS6ST1, HS6ST2, HSD11B1, HSD17B11, HSF4, HSP90AA1, HSPA13, HSPA14, HSPE1, IBTK, IDH2, IDI1, IFI30, IFI35, IFNAR2, IFRD1, IFRD2, IKBKB, IL21R, IL32, IL3RA, ILF2, ILF3, ILK, IMPDH1, IMPDH2, INAVA, INHBE, INO80D, INPP5D, INSIG1, INTS13, INTS8, IPO5, IRAK3, IRF1, IRF7, ISCU, ITGA4, ITGA7, ITGB1, ITM2B, IVD, JAG1, JCAD, JKAMP, JTB, JUNB, JUND, JUP, KAT7, KCNG1, KCNN2, KDELR2, KDM1A, KDM6B, KHDC4, KHDRBS1, KHSRP, KIAA1586, KIF1B, KIF2C, KLF11, KLHL23, KLHL7, KMT2C, KMT2D, KPNA2, KRI1, KRT18, KTN1, KYNU, LACC1, LACTB2, LAP3, LAPTM4A, LAPTM4B, LAPTM5, LARP1, LAT2, LDHA, LETM1, LGALS3, LGR4, LIAS, LIG1, LILRA2, LILRB4, LIMS1, LIN7C, LLGL1, LMAN1, LMNA, LNPEP, LPAR2, LPCAT1, LRFN4, LRP8, LRRC14, LRRFIP1, LSM3, LST1, LTB, LTV1, LUC7L2, LUC7L3, LY75, LYAR, LYPLA1, LYST, M6PR, MACF1, MAFG, MAGT1, MAN1C1, MAN2B1, MAN2B2, MAP3K20, MAP4K4, MAP7, MAPRE1, MAPRE2, MARCHF6, MARCKS, MAT2B, MAZ, MBD6, MBNL2, MCAT, MCCC1, MCFD2, MCM5, MCM6, MDN1, MECP2, MED13L, MED15, MED16, MED9, MEF2A, MEIS2, MEMO1, METAP2, METTL1, MFNG, MGAT2, MGLL, MGRN1, MICU2, MIDN, MIIP, MIOS, MKI67, MKLN1, MLC1, MLKL, MLLT10, MLLT6, MLX, MLXIP, MND1, MPC2, MPEG1, MPHOSPH6, MPI, MPP1, MPRIP, MPV17L2, MRC2, MRM1, MRM2, MRPL10, MRPL15, MRPL28, MRPL30, MRPL37, MRPL39, MRPL44, MRPL46, MRPL48, MRPL53, MRPS35, MRPS5, MRPS6, MS4A4A, MS4A7, MSH2, MSL1, MSN, MT-ND3, MTFP1, MTMR14, MTX1, MUC1, MUS81, MXI1, MXRA7, MYC, MYCBP2, MYDGF, MYL6, MYO1G, MYO9B, MYOF, MZF1, MZT1, MZT2A, NAA10, NACA, NADSYN1, NARF, NARS1, NASP, NAXD, NBEAL2, NBPF20, NCAPG, NCBP2, NCOR2, NCSTN, NDC80, NDFIP2, NDUFA11, NDUFA12, NDUFA13, NDUFA5, NDUFAB1, NDUFAF2, NDUFAF3, NDUFAF8, NDUFB10, NDUFB4, NDUFC1, NDUFS2, NDUFS8, NDUFV3, NECAP2, NECTIN2, NEDD4, NEIL3, NEK2, NEU1, NEXN, NF2, NFE2, NFKB1, NFKBIL1, NFS1, NIBAN1, NIPA1, NIPSNAP1, NIPSNAP2, NIT2, NKG7, NLE1, NLK, NME2, NMI, NOLC1, NOP10, NOTCH2NLA, NPM3, NPRL3, NPTN, NR1H2, NRIP3, NSF, NSMF, NT5C2, NT5C3A, NT5C3B, NUCLEOLIN, NUDCD3, NUDT15, NUP133, NUP205, NUP37, NUP93, NUSAP1, NUTF2, OARD1, OAS2, OAT, OAZ1, ODC1, ODF2, OGFOD2, OLFML3, OLIG2, ONECUT2, ORC3, ORMDL2, OSBPL8, OXCT1, P2RX7, P2RY6, PAFAH1B3, PAIP1, PAIP2, PAM16, PAQR8, PARP2, PARP6, PARP8, PARVB, PARVG, PBX3, PCBD1, PCCB, PCDHGC5, PCF11, PCGF6, PCK2, PCM1, PCNA, PCNP, PCNT, PDCD10, PDCD11, PDCD2L, PDCD7, PDE1B, PDHB, PDIA3, PDLIM7, PDXK, PEAK3, PEBP1, PET100, PEX14, PEX16, PFDN6, PFN1, PGAP2, PGAP4, PGGHG, PGM3, PHF13, PHPT1, PHYH, PI4KB, PIP5K1C, PIR, PKN1, PLAAT4, PLAUR, PLCB2, PLD4, PLD6, PLEC, PLEK, PLEKHA2, PLEKHA3, PLEKHO1, PLK1, PLS1, PMAIP1, PMF1, PMPCB, PMVK, PNISR, PNN, POGZ, POLD2, POLI, POLL, POLR1H, POLR2H, POLR2J3, POM121C, PON2, POP5, POP7, PPAN, PPIB, PPIF, PPIH, PPIL2, PPP1CA, PPP1R16B, PPP2CA, PPP2CB, PPP2R2D, PPP2R5C, PPP4R3A, PPP5C, PPRC1, PPT1, PRCP, PRDX5, PREB, PRELID1, PRELID3B, PRIM1, PRKRA, PRKRIP1, PRNP, PRPF19, PRPF38B, PRPS2, PRR14, PRRC2A, PRRC2C, PRTN3, PSD4, PSIP1, PSMA7, PSMB1, PSMB10, PSMB5, PSMB6, PSMB8, PSMC3, PSMC4, PSMC6, PSMD1, PSMD2, PSMD6, PSMD8, PSMD9, PSME3, PSME4, PSMG2, PSPH, PTEN, PTGDS, PTGES2, PTGES3, PTOV1, PTP4A3, PTPRN2, PTTG1, PUM3, PXMP2, PYCARD, QPCTL, QPRT, QTGAL, R3HDM2, RAB1B, RAB2A, RAB7A, RAD23A, RAD51AP1, RAE1, RANBP3, RANBP6, RANGAP1, RASA3, RASD1, RASGRP2, RASSF2, RASSF7, RAVER1, RBBP4, RBBP7, RBBP8, RBKS, RBM10, RBM14, RBM33, RBM39, RBM42, RBM5, RBMS2, REEP4, RELL1, RELT, RET, RETREG3, REXO2, RFC3, RFC4, RFFL, RFT1, RFXANK, RHEB, RHOB, RHOT2, RLIG1, RMI1, RMND1, RMP24, RNASEH2A, RNASEH2B, RNF10, RNF130, RNF167, RNF187, RNF220, RNF26, RNF44, RNF5, RNPEPL1, RNPS1, ROPN1L, RPA3, RPL12, RPL13, RPL15, RPL18, RPL22L1, RPL23, RPL23A, RPL26, RPL3, RPL30, RPL31, RPL34, RPL36, RPL37, RPL39L, RPL5, RPL6, RPL7A, RPL9, RPLP2, RPN1, RPP21, RPS17, RPS24, RPS25, RPS27L, RPS29, RPS4X, RPS5, RPS6KC1, RPS7, RPS8, RPUSD4, RRM2, RRP8, RSRP1, RTN2, RUBCNL, RUFY1, RUSF1, S100A10, SACM1L, SAE1, SAMHD1, SAMSN1, SARS1, SATB1, SAXO6, SBDS, SCCPDH, SCD, SCD5, SCFD1, SCHIP1, SCMH1, SCPEP1, SDAD1, SDHAF4, SDHB, SDHC, SEC13, SEC16A, SEC31B, SEC61B, SEL1L3, SEMG1, SEPHS2, SEPTIN2, SERBP1, SERF2, SERINC1, SERP1, SESN1, SESN2, SETD3, SETD6, SF3B3, SFT2D1, SFT2D2, SFXN3, SFXN4, SGSM3, SH2B1, SHANK1, SHCBP1, SHISA8, SHOC2, SIAH2, SIPA1, SIRPB1, SIRT2, SKA3, SLC10A4, SLC12A9, SLC15A4, SLC17A5, SLC17A9, SLC19A1, SLC22A23, SLC25A1, SLC25A11, SLC25A6, SLC2A4RG, SLC31A1, SLC33A2, SLC38A10, SLC39A14, SLC39A3, SLC39A6, SLC43A3, SLC45A4, SLC6A9, SLC71A1, SLC7A2, SLCO4A1, SMAGP, SMARCD1, SMARCD2, SMARCD3, SMARCE1, SMC3, SMDT1, SMG7, SMIM30, SMYD3, SNAP23, SND1, SNRNP35, SNRNP40, SNRPA1, SNRPB2, SNRPC, SNRPG, SNUPN, SNX1, SNX17, SNX27, SNX4, SOX4, SP9, SPAG5, SPAG7, SPC24, SPC25, SPCS2, SPG21, SPINT2, SPN, SPON2, SPOUT1, SPRY2, SPTBN1, SQLE, SRD5A3, SRI, SRP14, SRP72, SRP9, SRSF7, SS18, SSBP4, SSR3, SSRP1, SSU72, ST13, ST6GALNAC6, STAP1, STC2, STIL, STK35, STMN1, STRADB, STRAP, STXBP2, STYXL1, SUCNR1, SUGP2, SUGT1, SUN2, SURF4, SYNPO2, SYPL1, TAF1D, TARS1, TASOR, TASOR2, TBC1D10B, TBC1D14, TBC1D22A, TBC1D23, TBC1D8, TBL3, TCERG1, TEDC2, TENT4A, TENT5A, TET3, TEX19, TEX30, TFAM, TFCP2, TFG, TFIP11, TFRC, TGIF2-RAB5IF, THOC7, THSD7A, TIAL1, TIFA, TIFAB, TIGD5, TIMM23, TIMM44, TIMM8B, TIPE1, TIPIN, TK1, TKFC, TLE5, TM7SF2, TMA7, TMBIM1, TMBIM4, TMCO6, TMED7-TICAM2, TMEM123, TMEM131L, TMEM138, TMEM147, TMEM14C, TMEM165, TMEM18, TMEM183A, TMEM223, TMEM230, TMEM243, TMEM259, TMEM263, TMEM45A, TMEM65, TMEM94, TMEM97, TMPO, TNFRSF10B, TNFRSF19, TNFSF13, TNPO2, TNRC18, TOMM40L, TOMM5, TOMM6, TONSL, TOP1MT, TOP2A, TOR1AIP1, TPM3, TPP1, TPP2, TRA2B, TRABD, TRAF7, TRAK1, TRAP1, TRAPPC2, TRAPPC9, TRIM13, TRIM28, TRIM32, TRIM34, TRIM41, TRIM46, TRIM52, TRIM65, TRIM7, TRIP12, TRIP13, TRIP6, TRMT6, TRPA1, TRPM4, TSC22D3, TSEN15, TSPAN31, TSPO, TTK, TTLL5, TUBA1A, TUBA1C, TUBE1, TUBG1, TUFM, TUT7, TWNK, TXLNA, TXLNG, TXNDC12, TXNDC16, TXNDC9, TXNIP, TYMS, TYROBP, UBA1, UBA52, UBA7, UBE2A, UBE2C, UBE2K, UBE2M, UBE2Q2, UBE2T, UBE2W, UBL5, UBR7, UBTF, UCK2, UNG, UQCC1, UQCRB, UQCRC1, UQCRH, USE1, USP30, USP34, UTP3, VAMP1, VAT1L, VCP, VENTX, VPS13C, VPS4A, VPS72, VRK1, WASHC2C, WASHC5, WDPCP, WDR18, WDR26, WDR73, WDR83OS, WDSUB1, WIPF1, WIZ, WSB1, XAF1, XAGE1A, XAGE1B, XPNPEP3, XPO1, XPO5, XPOT, XRN2, XTBD1, YARS1, YBX3, YEATS4, YIF1B, YJU2, YWHAZ, ZBTB33, ZC3H11A, ZC3H15, ZFAND6, ZFP36, ZFP36L2, ZFYVE21, ZMYND19, ZNF10, ZNF117, ZNF142, ZNF174, ZNF276, ZNF395, ZNF426, ZNF493, ZNF496, ZNF511, ZNF512, ZNF565, ZNF622, ZNF805, ZNG1E, ZNRF2, ZSCAN2, ZSWIM3, ZW10
